Gene lists read by software from the paper's tables and supplementary files (Rummagene). Names were converted to human gene symbols, whatever the organism studied; row order is not kept.

Genes (9): AKT1, AKT2, EGFR, KRAS, MARK3, MTOR, SMAD4, TGFBR2, TP53
Column: nar_gkm078_nar-02879-met-k-2006-File002.xls-Sheet1-Gene
Caption: [Supplementary Material]

Paper: PMC1874629
